Paper: PMC11948037
Gene lists read by software from the paper's tables and supplementary files (Rummagene). Names were converted to human gene symbols, whatever the organism studied; row order is not kept.

Column: ADVS-12-2412621-s001.docx-0-Gene
Genes (17): ATF4, BGLAP, CDC42, COMP, CORO1A, GAPDH, NBL1, PLS1, RUNX2, SOX9, SPP1, SREBF1, TRPV4, TRPV5, TRPV6, WNT2, WNT3
